Paper: PMC4846829
Gene lists read by software from the paper's tables and supplementary files (Rummagene). Names were converted to human gene symbols, whatever the organism studied; row order is not kept.

Column: srep25170.nxml--Unnamed_0
Caption: and a positive association therefore indicate an increased level of inflammation ‘low’ socioeconomic group (**Table 2A**)  Results for the 28 plasma levels of inflammatory factors and each of the three SEP factorsN(A) Inflammatory markersCCL11CCL2CCL7CCL3CCL4CCL22CX3CL1CXCL1CXCL10CXCL8IFNA2IL1BIL2IL4IL5IL6IL7IL10IL13IFNGCD40LGTNFEGFCSF3*CSF2TGFAVEGFAFGF2(B) Inflammatory scoresInflammatory scorePC1
Genes (28): CCL22, CSF2, IFNA2, IL5, CX3CL1, FGF2, IL10, CXCL8, CXCL1, IL4, IL7, IL1B, CD40LG, IL13, TNF, CCL7, CCL11, EGF, CXCL10, TGFA, CCL4, CSF3, CCL3, VEGFA, CCL2, IL6, IFNG, IL2
